Paper: PMC4513851
Gene lists read by software from the paper's tables and supplementary files (Rummagene). Names were converted to human gene symbols, whatever the organism studied; row order is not kept.

Column: gkv564.pdf-6-Unnamed_1
Genes (6): PSMD11, PSMD6, PSMD12, PSMD13, PSMD8, PSMD7
